Gene lists read by software from the paper's tables and supplementary files (Rummagene). Names were converted to human gene symbols, whatever the organism studied; row order is not kept.

Genes (9): ALX4, ASXL2, CACNA1I, CILK1, CNOT1, KMT2E, MAP1B, OTUD5, RMP64
Column: UOG-60-59-s001.docx-0-Gene
Caption: In nine (10%) additional cases, a VOUS with potential clinical relevance was reported (Table **S1**)  Table S1 Cases with variants of uncertain significance (VOUS) detected by exome sequencing (ES) among 86 cases of fetal CNS anomalies  Click here for additional data file

Paper: PMC9328397
